Source: Rummagene, which extracts columns of genes from supplementary tables. Genes are given as human symbols even where the study used another organism, and not in the table's order.

Genes (9): HLA-C, LPL, MYOCD, CEBPB, SOX17, SMN1, SOX10, CNN1, COL2A1
Column: cells-14-00611.nxml-Table_1-Gene_Name

Paper: PMC12025518
